Gene lists read by software from the paper's tables and supplementary files (Rummagene). Names were converted to human gene symbols, whatever the organism studied; row order is not kept.

Genes (9): ITPR3, TYW3, RASAL3, TSSK3, UBR4, SIX4, CRYZ, ADAMTS10, FAM229A
Column: ACN3-7-1962-s001.docx-2-Gene
Caption: family was performed as described previously. 18 Sanger sequencing primers are shown in Table **S1**  Table S1. Sequencing primers used for Sanger sequencing ITPR3 DNA and cDNA. Table S2. Primers used for quantitative reverse transcription PCR of ITPR1, ITPR2, ITPR3, and GAPDH. Table S3. Filtering of exome sequencing data of P1 and P3 left nine variants. The variants were analyzed further in silico. The variants not found in gnomAD were Sanger sequenced in all family members. The analysis left ITPR3 as a gene of interest  Click here for additional data file

Paper: PMC7545616
